Paper: PMC11094950
Gene lists read by software from the paper's tables and supplementary files (Rummagene). Names were converted to human gene symbols, whatever the organism studied; row order is not kept.

Column: 13046_2024_3064_MOESM2_ESM.docx-1-Gene
Genes (14): NCAM1, AR, ENO2, KMT5C, MET, PAX6, STEAP4, KLK3, NKX3-1, STAT5A, CHGA, SMYD5, SYP, ACTB
